Paper: PMC6063427
Source: Rummagene, which extracts columns of genes from supplementary tables. Genes are given as human symbols even where the study used another organism, and not in the table's order.

Column: pone.0201295.s006.docx-0-Site_IDs; pone.0201295.s006.docx-0-Pig_fecal_samples; pone.0201295.s007.docx-0-Site_ID
Caption: 49 pig oral or water, and 45 bioaerosol samples were collected across these sites (**S2 Table**)  Number of biological and aerosol samples collected from 11 pig farms, 2 abattoirs, and 3 live animal markets in Sarawak, Malaysia in June and July of 2017.(DOCX)  Click here for additional data file
Genes (9): ATP5PF F10 F11 F2 F3 F5 F7 F8 F9
